Paper: PMC10081255 (part 2 of 3)
Gene lists read by software from the paper's tables and supplementary files (Rummagene). Names were converted to human gene symbols, whatever the organism studied; row order is not kept.

Column: media-2.xlsx-Table_S2_-_Peaks-Unnamed_22
Caption: as well as an expanded set of 40 paired cell-signaling antibodies (Fig 2A and **Table S1**)
Genes (1374): AAK1 AAR2 AARS2 ABCB10 ABCC11 ABCF2 ABHD10 ABI3BP ABTB2 ACAA1 ACAA2 ACAP3 ACBD5 ACKR3 ACTMAP ACTN2 ACTR10 ACTR1A ACTR5 ACVR2B ACY1 ADAM15 ADAMTS13 ADAMTS3 ADCY3 ADCY5 ADCYAP1R1 ADD1 ADGRB3 ADK ADORA1 ADPRM AFAP1 AGFG2 AGO4 AGPAT4 AGRN AIDA AKAP19 AKR1B1 ALCAM ALG14 ALKBH2 ALKBH4 ALKBH7 AMN1 AMZ1 ANK2 ANKAR ANKRD17 ANKRD24 ANKRD29 ANKRD40 AP1S1 AP2A2 AP3M1 AP3S2 AP4E1 APC APC2 API5 APIP APOBEC4 APOLD1 APPL1 ARAF ARC AREL1 ARF1 ARHGAP11B ARHGAP19 ARHGAP26 ARHGAP31 ARHGDIG ARHGEF2 ARHGEF26 ARID3B ARL5C ARL6IP6 ARRB2 ARRDC3 ARX ASB18 ASNS ASNSD1 ATCAY ATF6B ATG101 ATG16L2 ATG5 ATL3 ATP11B ATP1A2 ATP6AP2 ATP6V0E2 ATP6V1E2 ATP6V1G1 ATP8B1 ATRN ATXN3 AXIN1 AZIN2 B2M B3GAT1 B3GAT2 B3GNT6 B4GALNT4 BACH2 BAG4 BAP1 BCAN BCL7B BCL7C BCLAF1 BEGAIN BET1 BHLHE40 BIN3 BKGD BMPR2 BNIPL BOLA2B BORCS7 BPIFB2 BRF2 BRINP3 BROX BTG2 BUD13 C10orf62 C11orf87 C12orf56 C16orf96 C19orf12 C1QL1 C1QTNF7 C1orf216 C1orf50 C1orf74 C21orf91 C22orf31 C2CD4C C4orf36 C5AR2 C6orf120 C8orf58 C8orf89 C9orf50 C9orf72 C9orf78 CACNG1 CACNG5 CALCOCO2 CALD1 CALM2 CAMK1 CAMTA2 CAPN11 CAPN9 CARMIL1 CASKIN2 CASQ1 CAV2 CBFB CBL CBX4 CC2D2A CCDC112 CCDC121 CCDC144A CCDC152 CCDC28B CCDC43 CCDC47 CCDC50 CCDC9 CCDC92 CCNP CCT4 CD163L1 CD36 CD38 CDC42EP4 CDC5L CDH20 CDH4 CDHR5 CDK11A CDK11B CDK5RAP1 CDK8 CDKN1B CDKN2AIP CEL CELF5 CELSR3 CEND1 CENPA CEP152 CEP164 CEP250 CEP290 CEP295 CEP89 CFP CHCHD6 CHEK1 CHMP1A CHMP3 CHRD CHRND CHST10 CIMAP2 CIRBP CISH CITED1 CKAP2L CKAP5 CKLF CLDN10 CLIP2 CLMP CLPB CMTM2 CMTM3 CNIH2 CNIH3 CNIH4 CNOT4 CNPY3 CNTRL COA6 COBL COIL COL11A2 COL27A1 COLGALT1 COMMD7 COMTD1 COPS7A COPS8 CORO1C CORO2B COX4I1 COX7A2L CPAP CPLX1 CPNE9 CPSF2 CPSF4L CPSF6 CREB5 CRMP1 CRTC2 CSK CSRP1 CT55 CTPS1 CTU1 CUL9 CYP17A1 CYP2D6 CYP51A1 CYTH2 DACT3 DAGLB DAZAP1 DAZAP2 DCAF10 DCAF17 DCST2 DCUN1D4 DDX18 DDX28 DDX42 DDX46 DDX54 DEMA1 DEPDC1B DGCR8 DHCR24 DHCR7 DHDDS DHX35 DHX8 DIO1 DLEU7 DLL1 DLST DNAAF9 DNAJB11 DNAJB12 DNAJC12 DNAJC24 DNM1L DNTTIP2 DOCK10 DOLPP1 DPF1 DPM1 DPY19L3 DPYSL2 DPYSL5 DRAXIN DSCAML1 DTX3L DUS2 DUSP8 DYNC1H1 DYNC1I2 DYNC1LI2 DZANK1 EBF4 ECSCR EDEM3 EEF1AKMT1 EEF1G EFCAB13 EFCAB8 EFTUD2 EGR3 EIF2B2 EIF2B4 EIF2S1 EIF3C EIF3E EIF3F EIF4E3 EIF4EBP1 EIF6 ELL2 ELOVL2 EME1 ENTREP3 EPB41L1 EPC2 EPN2 ERBB2 ERGIC3 ERICH1 ESYT3 ETV4 ETV5 EVC EVL EXD1 EXD2 EXOC5 EXOG EZH1 FAAP100 FAAP24 FABP3 FAM117B FAM120C FAM133B FAM168A FAM168B FAM194C FAM217B FAM219B FAM228B FAM53B FAM78B FAM81A FAM9C FANCD2 FAR1 FARP1 FARSA FASTK FAT3 FAT4 FAXDC2 FBLN5 FBXL16 FBXL20 FBXO21 FBXO27 FBXO33 FBXO8 FBXW10B FBXW7 FBXW9 FDFT1 FDPS FEZ1 FGF1 FGF17 FHIP2A FHIP2B FIGNL1 FILIP1L FKBP3 FKBP6 FLAD1 FMN2 FMO4 FOXM1 FOXR1 FOXRED1 FRMD5 FRMPD1 FRRS1L FRY FSCN2 FSCN3 FSD1L FSTL3 FUT8 FXYD2 FXYD6 FYN GALNT16 GALNT8 GAS2L1 GATB GATC GBX1 GCC1 GCFC2 GCKR GEMIN6 GFAP GGA3 GGT7 GIMAP2 GINS2 GJC1 GLIS2 GLTP GLYR1 GMFB GMPR2 GNA12 GNB1 GNB4 GNG8 GOLM2 GPAT4 GPATCH11 GPATCH4 GPR137B GPR156 GPR19 GPX4 GRIN2B GRIN2C GRIN2D GRIN3B GRK4 GRK5 GRM3 GSK3B GSTO2 GSTZ1 GTF2A1 GTF3C2 GTF3C5 GUCA1B GUF1 GUK1 H2AC25 HACE1 HAPLN1 HAS3 HBEGF HCCS HCFC1R1 HCFC2 HCN3 HCRTR1 HDAC1 HEATR1 HECA HECW2 HEPACAM HEPN1 HERC3 HERC5 HERC6 HES5 HEY1 HEY2 HHIPL1 HIGD1B HIPK4 HLA-DMA HMG20B HMGXB3 HNRNPDL HNRNPR HOOK3 HOXB2 HOXB5 HOXB6 HRH1 HSD17B6 HSD3B7 HSDL1 HSF4 HSP90AA1 HTR2A HUS1 IDH3B IER5L IFI44 IFI44L IFIT1 IFIT2 IFIT5 IFNAR1 IFNGR2 IFT43 IGFL4 IGFN1 IGSF11 IL12RB1 IL17D ING4 INSIG2 IPO7 IPO9 IRAK2 IRF2BP2 IRF9 ISCA2 ISLR2 ITGA2 ITGA9 ITGB1BP1 ITGB4 JAM2 JMJD6 JPH3 JPH4 JSRP1 KAT7 KATNAL1 KATNBL1 KBTBD7 KCNG1 KCNH7 KCNIP2 KCNK6 KCNMA1 KCNN3 KDM7A KHNYN KIAA0586 KIDINS220 KIF15 KIF18B KIF1B KIF2A KIF5B KIF5C KIRREL3 KLF10 KLF13 KLHDC3 KLHDC8A KLHL20 KLHL24 KLHL34 KLHL9 KLK14 KPNA2 LAMA1 LAMB4 LAMP5 LARP1B LARS2 LAT2 LBHD1 LCAT LDAF1 LEO1 LEPROTL1 LFNG LGALS3 LHFPL4 LHX4 LIMD1 LIPG LIPI LMNB2 LPAR2 LRIF1 LRIG1 LRRC1 LRRC3B LRRC4B LRRC8A LRRCC1 LRRTM2 LSM2 LSM6 LTBR LUC7L LYG1 LZTS3 MAK16 MAMLD1 MAP1B MAP1LC3B MAP3K10 MAP3K3 MAP4K4 MAPK1IP1L MAPKAPK5 MARCHF3 MARCKS MARCKSL1 MARK4 MATCAP1 MAX MBD1 MBD3 MBOAT2 MBTD1 MCUR1 MED1 MED22 MED30 MEF2C MEGF10 MEIOC METTL18 METTL26 MEX3A MFHAS1 MFSD2B MGAT4D MGAT5 MGAT5B MGLL MGRN1 MIA3 MICALL1 MICU1 MIF4GD MIS18BP1 MLF2 MLIP MMD2 MN1 MOCS2 MOCS3 MORC2 MOXD1 MPPED2 MR1 MRPL14 MRPL19 MRPL2 MRPL24 MRPL27 MRPL35 MRPL39 MRPL4 MRPL42 MRPS17 MRPS18A MRPS31 MSRA MTBP MTHFD1 MTHFD2L MTNAP1 MTPAP MTTP MTX3 MUC6 MUSTN1 MVB12A MVD MYEOV MYG1 MYPOP MZB1 NAA25 NACC1 NAE1 NAGPA NAP1L4 NAPA NAT9 NAV1 NCAN NCBP1 NDC1 NDOR1 NDRG1 NDRG3 NDST1 NDST2 NDUFA7 NDUFAF3 NDUFS7 NECAP1 NECAP2 NEDD4 NEDD4L NEDD8 NEDD9 NEIL2 NEK4 NELFCD NEURL1 NF1 NFASC NFIA NFIB NFKBIE NFYB NGRN NHEJ1 NIT2 NKAIN1 NKAP NKD2 NKX6-1 NME1 NNAT NOC2L NOL4 NOLC1 NOP56 NOTCH1 NOVA2 NPAT NPIPB11 NPL NPM2 NR1H2 NR2E3 NR2F2 NRCAM NRIP2 NRP1 NSA2 NSMCE4A NSUN6 NT5C3B NTM NTMT1 NTRK3 NUDCD2 NUDT22 NUMBL NUP133 NUP54 NUP85 NUSAP1 NXNL1 NYAP1 NYNRIN OLFML1 OPA3 OPHN1 OPN5 OR13A1 ORMDL1 OSBPL6 OSGEPL1 P4HA3 PA2G4 PAFAH1B2 PAIP2 PAK1IP1 PAM16 PARP11 PARP9 PARS2 PBX1 PCBD2 PDCD11 PDE12 PDE3A PDE4A PDE9A PDS5A PEA15 PEX10 PEX11G PEX3 PFDN1 PFKFB3 PFKL PGAM1 PGLYRP1 PHAF1 PHF19 PHF20 PHLDA1 PHLDA3 PI4K2B PIAS4 PIERCE2 PIGH PIGM PIK3C2B PIK3CA PIP5K1A PIWIL2 PJA1 PLAC8L1 PLAT PLAU PLCD4 PLCE1 PLCXD2 PLD3 PLEKHA5 PLEKHF1 PLK1 PLK3 PLK5 PLOD3 PLPP5 PLXNA2 PMEPA1 PNKD PNMA1 PNMT PNPLA2 PODXL2 POFUT1 POLA1 POLE3 POLH POLR1E POLR2E POLR2F POLR3A POLR3F POLR3K POPDC1 PORCN POT1 POU6F1 PP2D1 PPFIA3 PPIH PPIP5K2 PPME1 PPP1R14B PPP1R16B PPP1R9B PPP2R2B PPP2R2C PPP4R2 PRDM1 PRDM10 PRELID3B PRKAG2 PRKCA PRKCE PRKD1 PRKD3 PRMT5 PRPF40A PRR12 PRR36 PRRT4 PRRX2 PRSS3 PRSS56 PSD3 PSMA6 PSMB10 PSMB2 PSMB5 PSMD5 PSMD6 PSME1 PSMG1 PSMG4 PTAR1 PTBP2 PTCH1 PTDSS1 PTDSS2 PTGFR PTGFRN PTGIR PTP4A2 PTPRA PUM3 PUS10 PUS7 PUSL1 PYGO1 PYURF QKI QPCT QSOX2 QTRT1 RAB11B RAB15 RAB35 RAB39A RAB40B RAB4A RAB4B RAB5C RAB6B RAB8A RABGGTA RACGAP1 RAD9B RAE1 RAG2 RALA RALGPS1 RALY RANBP10 RANBP6 RAPGEF1 RAPGEF6 RASL10A RASSF2 RBCK1 RBL2 RBM22 RBSN RCAN1 RCOR3 RDH11 RELT REN REXO4 RFC2 RFC4 RFTN2 RGCC RGPD5 RGS12 RGS16 RHBG RHCE RHOBTB3 RHOC RIMKLA RINT1 RLN1 RMDN1 RMDN2 RNASEH2B RNF103 RNF112 RNF130 RNF168 RNF170 RNF180 RNF187 RNF215 RNF25 RNFT1 RNGTT RPAP3 RPL12 RPL18A RPL30 RPL36 RPL38 RPL6 RPL7L1 RPN2 RPP40 RPRD1A RPS14 RPS15 RPS25 RPS3 RPS8 RPUSD4 RRAGC RRP36 RSAD1 RTN3 RTN4IP1 RUBCNL RUSC1 S1PR3 SACK1E SAMD4A SAMD8 SAMD9 SANBR SAP25 SAP30BP SAPCD2 SAT1 SBK1 SCAF4 SCAF8 SCAMP5 SCARA3 SCCPDH SCG3 SCGB2B2 SCLT1 SCN3A SCNM1 SCO1 SCP2 SCUBE2 SDCBP SDR39U1 SDS SEC11C SEC14L3 SEC22A SEMA4F SEMA5B SEMA6C SENP8 SERINC2 SESN2 SESTD1 SETBP1 SETMAR SEZ6L SF3B6 SGCB SGO2 SGPL1 SH2D4B SH3BGR SH3BP2 SH3RF3 SHC3 SHC4 SHE SHISA4 SHISA5 SIAH1 SIRAL1 SIRT6 SKIC2 SLA2 SLC12A6 SLC13A3 SLC14A2 SLC22A23 SLC22A7 SLC24A3 SLC25A19 SLC25A26 SLC25A38 SLC26A3 SLC34A2 SLC35B3 SLC35D4 SLC35F6 SLC44A1 SLC44A2 SLC44A3 SLC4A1AP SLC4A8 SLC5A4 SLC61A1 SLC6A1 SLC6A11 SLC7A7 SLC8A2 SLCO1A2 SLCO5A1 SLF1 SMAD4 SMARCD3 SMIM13 SMS SNAPC1 SNAPIN SNRPA SNX27 SOCS4 SORL1 SOWAHC SOX10 SOX4 SOX9 SPACDR SPAG9 SPATA24 SPATA31H1 SPATS1 SPCS1 SPDYE3 SPECC1 SPEN SPINK8 SPMIP6 SPOCK2 SPPL2A SPRED2 SPRED3 SPRING1 SPTAN1 SQLE SREBF2 SRF SRGAP3 SRP14 SRSF2 SRSF5 SRXN1 SS18L2 SSB SSR2 SSRP1 STAT5B STK31 STK32A STMN4 STT3A STUB1 STX12 STX19 STX1B STX8 SUN3 SUPT7L SVBP SWSAP1 SWT1 SYCP2L SYT11 TACR1 TADA2A TADA3 TAF6L TAGLN2 TAGLN3 TALDO1 TBC1D13 TBC1D16 TBC1D22A TBC1D22B TBC1D23 TBCC TBCCD1 TBK1 TBP TC2N TCERG1 TCTA TDG TECTA TERF2 TERF2IP TET3 TEX264 TF TFAP2C TFCP2 THBS2 THEMIS2 THOC1 THOC5 THOC6 THUMPD3 THY1 TIAM1 TIGD1 TIGD7 TIMM10 TIMM21 TIMM22 TIMM23B TIPE3 TLCD1 TLL2 TLR7 TMC1 TMC7 TMED6 TMED7 TMED8 TMEM132B TMEM158 TMEM160 TMEM163 TMEM169 TMEM170B TMEM203 TMEM222 TMEM223 TMEM240 TMEM255B TMEM259 TMEM53 TMEM63C TMEM80 TMOD1 TMOD2 TMPRSS9 TNFAIP1 TNFRSF10D TNFRSF11B TNFRSF21 TOMM7 TOPBP1 TOR1A TOR1AIP1 TOR1AIP2 TOR1B TOR4A TOX3 TP53INP1 TP53RK TPRG1L TRA2B TRDMT1 TRIM14 TRIM46 TRIM47 TRIM50 TRIM54 TRMT10A TRMT10B TRMT1L TRNP1 TRPC1 TSHR TSHZ3 TSPAN14 TSR1 TSR3 TSSK6 TTC31 TTC4 TTC9C TTYH2 TUBA1A TUBB2A TUBB2B TUBGCP3 TULP3 TVP23A TXLNB TXNDC16 TXNDC9 UBASH3B UBE2D2 UBE2I UBE2N UBE2O UBE3B UBE4A UBXN2A UBXN4 UFSP2 UNC13A UPP2 UQCC4 UQCC6 UQCR10 UQCR11 UQCRC2 UQCRH URB2 USP3 USP37 USP8 VANGL2 VAPA VCAM1 VCAN VCF1 VDAC1 VEGFC VGF VHL VIM VLDLR VPS11 VPS37D VPS4A VPS52 VTI1B WASF3 WBP11 WDCP WDFY2 WDR37 WDR74 WNK3 XKR7 XPO5 XPO6 XPR1 XRN1 YBX1 YEATS2 YIPF1 YIPF2 YIPF3 YIPF7 YPEL4 YY1AP1 ZBED8 ZBTB17 ZBTB39 ZBTB47 ZBTB7C ZBTB8A ZBTB8B ZC3H10 ZC3H4 ZCCHC10 ZCCHC14 ZCCHC17 ZCCHC4 ZCWPW2 ZDHHC14 ZDHHC18 ZFP1 ZFP64 ZFP90 ZFX ZFYVE19 ZKSCAN7 ZMAT3 ZMIZ1 ZNF101 ZNF114 ZNF133 ZNF135 ZNF182 ZNF197 ZNF213 ZNF24 ZNF256 ZNF263 ZNF318 ZNF383 ZNF48 ZNF486 ZNF497 ZNF500 ZNF513 ZNF516 ZNF532 ZNF540 ZNF555 ZNF592 ZNF622 ZNF624 ZNF629 ZNF639 ZNF66 ZNF664 ZNF668 ZNF670 ZNF682 ZNF687 ZNF689 ZNF691 ZNF710 ZNF713 ZNF77 ZNF774 ZNF778 ZNF821 ZNF883 ZNF90 ZPR1 ZSCAN22 ZWILCH ZYG11B

Column: media-2.xlsx-Table_S2_-_Peaks-Unnamed_28
Caption: as well as an expanded set of 40 paired cell-signaling antibodies (Fig 2A and **Table S1**)
Genes (113): ABCG5 ACOT7 ACSM3 AFG2B ARHGEF2 ARL17B ATP6V0B B4GALNT3 BCAN BCL7A BHLHE40 BUB1 CACNG1 CCDC77 CCNJ CCT3 CDIN1 CEP15 CHD5 CHEK1 CHGB CIMAP2 CLVS2 COXFA4L3 CXCL17 DCAF10 DCUN1D3 DMAP1 DMTN DPH2 DRD3 DSCAML1 ESCO2 EZR FABP7 FBXL20 FGF17 FOXN2 FRG1 FXYD2 FXYD6 FZD3 GADL1 GINS2 GON4L HAPLN2 HELZ IER5 INPP4A IQGAP3 JPH4 KDM5A LCOR LIPT1 LRRC37A MED1 MEIS2 MEX3A MITD1 MMAB MR1 MTMR4 MUC13 MYT1L NEDD4L NEUROD6 NFIX NGDN NPM2 NPTXR NTRK1 PAPOLB PARS2 PDGFB PLIN1 PNMT PODXL2 POU3F3 PPHLN1 PRKACB PRKCA PRKD1 PROKR2 RHBG RHCG RNF168 RNF24 RNF43 RPS19 RUVBL1 SHF SIAH1 SLAIN1 SLC6A9 SOX11 SSR2 SSTR2 ST3GAL3 STARD5 SUN2 SYT11 TCHP TIAM2 TIGIT TMEM132B TMEM145 TMEM161B TMEM79 UMPS VEZF1 XPR1 ZFHX2 ZNF532

Column: media-2.xlsx-Table_S2_-_Peaks-Unnamed_34
Caption: as well as an expanded set of 40 paired cell-signaling antibodies (Fig 2A and **Table S1**)
Genes (85): ABHD2 ABTB1 AKNA APOA1 APOBEC3F APOBEC3H ARSI ASS1 B3GLCT C12orf76 CBX6 CDH24 CDHR1 CEP112 CIBAR2 CRABP2 CSF1R DDX17 DHRS2 DNASE2 EPHA4 FAM43A FAXDC2 FIBCD1 FNDC1 FOLR1 GALNT10 GPCPD1 GPR107 HSPH1 IMPA2 IRF8 JOSD1 JUNB KDELR3 KIF12 KTN1 LACC1 LASP1 LMNA MALT1 MAN2B1 MAVS MEF2D MEGF8 MLXIP MROH7 MTHFR MUC20 PABPN1 PCGF2 PCSK9 PDGFRB PEAR1 PIERCE1 PKNOX2 PLEKHA2 PLEKHH2 PLOD1 PLXDC1 PPARGC1B PPM1B PRCC PRNP PTER RABAC1 RLBP1 RNF220 SDK2 SLC50A1 SLC6A12 SLC7A8 SMOX STARD10 STARD3 STT3B TACC1 TAGLN TNK2 TRPV4 TSC22D1 TSGA10 TSPOAP1 ZBTB48 ZNF80

Column: media-2.xlsx-Table_S2_-_Peaks-Unnamed_40
Caption: as well as an expanded set of 40 paired cell-signaling antibodies (Fig 2A and **Table S1**)
Genes (306): AARS2 ABCC8 ACTL8 ACTR3B ADAMDEC1 ADGRL2 ADNP AFF4 AKAP8L AMZ1 ANGPTL1 ANLN ANP32E AQP2 ARB2A ARC ARHGAP21 ARHGAP32 ARL11 ARX ATP8A1 ATP8B1 ATXN1 AXDND1 BARX2 BCL2L14 BEND4 BICD1 BLID BMPER BTG2 C6orf132 CBR4 CCDC152 CCDC27 CCND2 CD3G CDCA7 CDH20 CDH4 CDS2 CES5A CHD2 CKAP2 CKAP5 CLCF1 CLSPN CNGA3 CNTLN CPB2 CRHR2 CSF1 CSGALNACT1 CSK CTBP2 DCLK2 DDAH1 DDB2 DEK DET1 DHX15 DHX36 DIP2B DNLZ DYRK4 ECI2 EEPD1 ENKUR EXT1 F2 FAM186A FAM186B FAM20B FAM217A FAM53B FANCI FBXO21 FGF23 FGF6 FOLR2 FOXG1 FRS3 FXYD2 FXYD6 GAS1 GBGT1 GDNF GFI1B GINS2 GLCCI1 GML GNB1 GNE GOLGA6C GOLGA8O H2AC21 H2AX H2BC21 HAL HAPLN3 HAS2 HELZ HMSD IAH1 ID4 INMT IQGAP3 IRGC JAKMIP2 KAT6B KAT7 KBTBD11 KBTBD8 KCNG1 KCNH7 KCNIP2 KCNJ10 KCNJ11 KCNK10 KDM5B KIAA0319L KIF23 KMT2C KPNA2 KRR1 LARP7 LDLRAD3 LHX6 LIMA1 LRIG1 LRP4 LRRC1 LRRC63 MACIR MAGI1 MAP2 MARCHF3 MB21D2 MED13L MELK MEX3A MFSD2B MOB3B MR1 MRM3 MRPL16 MRPS18A MRPS27 MT1E MT1X MT2A MT3 MTCP1 MYL10 MYO3A MYOG NAGPA NCAM1 NDP NEDD4L NEK8 NFIA NFIB NIM1K NIPBL NKAIN3 NLGN1 NLGN4X NMUR2 NOTCH1 NR1H3 NRCAM NUBP2 NUDT2 PARP11 PDGFD PDS5B PDSS1 PEA15 PELI2 PEX10 PHF20L1 PHLDA1 PIK3C2B PLAUR PLCG2 PLEKHO1 PLSCR1 PMF1 POLH POU3F2 POU3F3 PPCDC PPP2R3A PRKCA PRTFDC1 PSMA5 PSMD11 PSME4 PTPN4 PTPRZ1 PUM1 PUM2 QSOX2 RAB28 RACGAP1 RAD51AP1 RALGAPA2 RBPJ RCOR1 RFC3 RFFL RGMA RGS20 RHBG RHCG RHOT1 RNF168 RNF38 RPS6KC1 RRM2 RSRC1 SALL1 SAP30 SAPCD2 SCRG1 SEC11C SEC22A SEL1L3 SEMA5B SERINC2 SH3RF1 SH3RF3 SIGLEC15 SLAMF6 SLC14A2 SLC1A2 SLC1A3 SLC25A26 SMC4 SMPX SMS SOAT1 SORCS1 SORT1 SOX21 SOX3 SOX9 SPACA3 SPAG5 SPATS1 SPECC1 SPINK2 SPINK5 SPRING1 STARD8 STXBP6 SYT11 TANGO6 TBX1 TDRD5 TEX101 TFB1M TFIP11 TFRC THAP10 TICRR TIGAR TINAGL1 TMEM131 TMEM132B TMEM79 TMPO TMPRSS12 TMTC4 TOX3 TRIM44 TSPAN5 TTF1 TTLL11 TTPA UBE2C UBXN2A UMPS USH1C USP28 VPS45 VWA3B YTHDF3 YWHAQ ZAP70 ZDHHC13 ZNF112 ZNF180 ZNF207 ZNF221 ZNF222 ZNF223 ZNF227 ZNF235 ZNF285 ZNF408 ZNF438 ZNF45 ZNF532 ZNF831

Column: media-2.xlsx-Table_S2_-_Peaks-Unnamed_46
Caption: as well as an expanded set of 40 paired cell-signaling antibodies (Fig 2A and **Table S1**)
Genes (222): ABHD2 ADGRB2 AHCYL1 AK8 AKAP1 AMIGO1 AMPD2 ANKK1 AQP1 ARAP1 ARHGAP39 ARHGEF10 ARL4C ATP11C ATP13A3 ATP13A5 ATP6AP1 ATP7B BAHCC1 BAIAP2 BAIAP3 BCL9L CA14 CACNA1E CCDC30 CD44 CDH22 CEACAM19 CEP112 CFAP221 CFAP54 CFAP77 CHKA CHRM2 CIMAP3 CLCN7 CLDN5 CLIP4 CMC4 COL8A2 COX14 CPLX4 CPNE8 CRABP2 CRYAB CTSC CYLD DCAF8 DEUP1 DGKZ DNAH6 DNAI3 DNAJB9 DPCD DUSP1 EFHC2 EFR3A EIF4G1 EMD EML5 ERC1 ERLIN2 EWSR1 FAM117A FAM43A FAM50A FBXW4 FBXW5 FGF12 FGGY FLNA FNDC11 FOLR1 FSCN2 GALC GALT GBX2 GCLC GEMIN4 GGACT GHITM GLP2R GNAI1 GNS GP1BB GRIN2A GRK2 GSTM3 HGS HIF3A HINFP HSD17B2 HSP90AA1 IER5 IGFBP7 IGSF21 IGSF9B ILDR2 IQCE ISCA1 JAK1 JMY JUN KL KLF11 KREMEN1 KTN1 LAMB1 LASP1 LCNL1 LHFPL2 LIAT1 LMAN1 LMNA LMTK1 LNX1 LPIN1 LRRC4 LRRC73 LRRN2 LRTOMT LYNX1 LYPLA1 MAP3K8 MATCAP2 MATN2 MCF2 MDH1 MICAL2 MLF1 MOK MORN5 MPI MPZL2 MRAS MUC20 MYLK NAV2 NCKAP5L NCSTN NFATC2 NHERF4 NIPAL3 NOA1 NPDC1 NUCB2 NUDT8 NYNRIN P4HB PARD6B PCBD1 PCCA PDE2A PDGFRA PDIA5 PHC2 PHF10 PIGS PINK1 PLEKHA6 PLTP PPCS PPP1R13B PPP1R1B PPP1R3B PRCC PREP PROCA1 PTGDS RAB11FIP1 RALGDS RASSF3 RAX RBFOX1 RER1 RPP25 SCAMP1 SERPINA3 SIGMAR1 SKI SLC25A44 SLC37A4 SLFN12 SLFN5 SLITRK5 SMCO4 SNX18 SPACA9 ST3GAL1 STAR STARD13 STARD3 STEAP1B SYDE1 SYDE2 TACC2 TBC1D30 TCFL5 THAP5 TLCD1 TMCC3 TMEM63B TPMT TPRG1L TPST2 TRAF3 TREM1 TRPM7 TSPAN11 UACA UNC119 UNC5B UNC80 UNC93B1 VASN VWA5B2 WNT5B XBP1 ZDHHC7 ZFP36L2 ZNF652 ZNRF3

Column: media-2.xlsx-Table_S2_-_Peaks-Unnamed_52
Caption: as well as an expanded set of 40 paired cell-signaling antibodies (Fig 2A and **Table S1**)
Genes (325): AACS ABRACL ACAN ACLY ACSM3 ADGRD1 AFAP1 AFDN AKT3 AMER2 ANKRD36 ANKS4B ARHGAP15 ARL15 ARMC1 ARMC6 ATP6V1E1 ATP6V1G3 ATP8A2 ATP8B1 AUTS2 B4GALNT1 BCL11A BEND5 BHLHE22 BOD1L1 BORCS8 BPIFB1 BRINP3 C16orf78 C2orf66 C4orf50 C7orf33 C9orf72 CA6 CACNA1E CACNA1G CACNA2D1 CAMTA2 CARD11 CBFA2T2 CCDC112 CCDC82 CCNJ CCR9 CCSAP CCSER1 CDC42EP3 CDK8 CDKAL1 CELF3 CEP170 CEP250 CEP63 CERS6 CHAC2 CHGA CKS2 CLASP2 CLEC3B CLK1 CLMP CMC1 CNKSR1 COCH COPS7B CORO1C CORO2A CRB1 CRHR2 CRMP1 CSRP2 CUL1 CYP24A1 CYRIB CYTH1 DCAF10 DCX DET1 DHTKD1 DIRAS2 DISP3 DLGAP1 DOCK4 DPP6 DSCAML1 E2F1 EFNB2 EIF2A ELAPOR1 ELAVL2 ELAVL4 ELMOD1 EML1 EMX1 ENC1 ENOX2 ENSA EOMES EPC2 EPHA3 EVL EXOSC3 EXOSC7 EZH2 FBLL1 FBXO11 FOXN2 FOXO6 FRMD4B FRS3 G2E3 GABRB3 GADD45G GAP43 GDAP1L1 GGT7 GINS2 GLCCI1 GLIS1 GLS GMIP GNB1 GNG2 GPR12 GPR39 GRAMD1B GRIK3 H2AC25 H3-3A HECW1 HECW2 HHLA1 HOMER3 HP1BP3 HPCA HRC HUNK IGDCC3 IGFBPL1 IGSF21 IL7 INSM1 IVNS1ABP KALRN KAT6B KCNJ6 KCNK12 KCNQ3 KCNT1 KIF11 KIF26B KIF5A KIF5C KLF13 KLHL34 KLHL35 LBH LCOR LIN9 LMNB1 LMTK3 LPAR6 LRRC7 LYPD6 LYPD6B MACROD2 MAML3 MED13L MEIS2 MFSD2B MLLT3 MLX MMADHC MORC3 MRPL42 MRPL44 MRPL46 MRPL9 MRPS35 MSRA MTFR1 MTNAP1 NAV3 NDUFV2 NEDD4L NELL1 NEUROD1 NEUROD4 NEUROD6 NEUROG2 NFIB NR2C2 NRCAM NRP1 NSA2 NTRK3 NXPH4 NYAP2 OS9 OXTR P2RX3 PAK3 PANK3 PAPPA2 PARP11 PBX1 PDE4D PDE6D PDE7A PENK PGAP1 PHAX PHC2 PHF14 PIK3R3 PKIA PLA2G2D PLPPR1 PLXNA2 PNLIPRP1 PODXL2 POLA1 POLE3 POLG POLR3A PPP1R17 PPP2R2C PPP3CB PRKD1 PRL PRMT8 PRSS51 PRSS55 PSMA2 PSMD14 PSMD4 PTBP3 PUM3 RAB39A RASGRP1 RBFOX3 RGS16 RNASEH1 RNF112 RNF180 RNMT RP9 RPS24 RTN4RL2 RUNX1T1 RYBP SAMD14 SCN3A SCN3B SDR16C5 SEMA4C SEMA4D SESTD1 SEZ6 SEZ6L SGCG SLC17A6 SLC24A2 SLC25A30 SLC25A42 SLC25A47 SLC30A2 SLC35F3 SLC38A9 SLC44A5 SLC4A11 SLC4A7 SLC8B1 SLCO4C1 SLCO5A1 SLIT1 SNX22 SOX11 SOX4 SPMIP5 SRSF11 SSBP1 SSTR2 SSUH2 ST18 ST8SIA2 STAC3 STMN1 STMN4 STX6 SUSD1 SYT2 TAC3 TATDN3 TBPL1 TBR1 TCF4 TENM4 TMEM158 TOX3 TP53I11 TRHR TRIM11 TRIM36 TRPC4AP TSHZ3 TSPAN13 TSPAN15 TSPAN18 UBXN2A USP3 USP49 VRK1 WDR47 WIPF3 YPEL1 ZBED6 ZC3H12C ZC3H13 ZDHHC6 ZFHX2 ZNF250 ZNF30 ZNF517

Column: media-2.xlsx-Table_S2_-_Peaks-Unnamed_58
Caption: as well as an expanded set of 40 paired cell-signaling antibodies (Fig 2A and **Table S1**)
Genes (322): AAGAB ABTB3 ACOT8 ACSF2 ACSS3 ACYP2 ADAM33 ADAM9 ADAMTS1 ADAMTS16 ADCY2 AFF1 AGTRAP AJUBA AKAP7 ALDH1L1 ALDH3A2 ALDH7A1 ALK APLP2 ARHGAP18 ARMC9 ARPIN ARRDC4 ASS1 ATP10D ATRAID BEND7 BMAL2 BMX CBR1 CCDC85C CD82 CD83 CDC42EP4 CDH8 CDK14 CDO1 CDYL CERS2 CFAP97 CFI CHD9 CKAP2 CLMB CLOCK CLU CLYBL CNN3 CNP COL28A1 COLEC12 COQ8A CPEB4 CRB2 CRYBG3 CRYZ CTBS CTNNAL1 CTSA CYP46A1 CYP4V2 CYP7B1 DCDC1 DCTD DDIT3 DGAT1 DHX32 DNAAF11 DOK5 DPH6 DPP8 DZIP1L DZIP3 EEA1 EFR3A EIF5A2 ELFN1 ELOVL5 EMC2 EMP2 ENGASE ENOSF1 EPB41L4B EPDR1 EPHX1 EPHX2 ERBB4 ERICH3 EVA1C F3 FAM135A FAM47E FANK1 FAT1 FBXO2 FBXO44 FCGRT FECH FGFR1 FHL1 FLOT2 FMO5 FOCAD FREM2 GATAD2A GCLC GGCT GNG12 GNS GOLGA4 GPR107 GREB1 GYS1 HAUS4 HEXB HEY2 HMGN5 HOGA1 HOXC4 HSD17B12 HSDL2 HYAL2 ID4 IDH3A IFT57 IFT70A IL6ST IMMP1L INTS1 INTU IQCH IRF2 ITGA6 ITM2B ITPR2 JDP2 JMJD4 KIAA1671 KIF16B KIF6 LMAN2L LMCD1 LMO2 LRGUK LRP10 LRRC10B LRRC41 LRRFIP2 LRRN2 MAN2A1 MAP3K1 MAP3K5 MAP7 MAPK1 MAPK10 MAPK4 MAPKAPK3 MAST4 MBTPS2 MCL1 MED12L MED25 MEF2B MGMT MISO1 MOCS1 MORN1 MOSPD2 MPDZ MSX2 MTHFS MYLIP MYLK NAGLU NALCN NAV2 NCKAP5 NEK6 NEK9 NFE2L2 NOD1 NPAS3 NPC2 NUCB1 NUFIP2 OSBPL1A P3H4 PABPN1 PARD3B PCBP2 PCCA PCDH19 PCYT1B PDIA4 PDK3 PDZD8 PEBP4 PEX11A PGM1 PIR PITPNA PLCH1 PLEKHA2 PLEKHA4 PLTP PNKP POFUT4 PPARA PPIC PPM1H PPP1R16A PPP2R5A PRDM11 PRELP PREPL PSEN2 RAB31 RANBP17 RASSF3 RBM23 RBM7 RCN1 RMDN1 RMDN2 RNF212B RPA1 RSRP1 S100A10 S1PR1 SAMD9L SCRN1 SDC2 SEC14L1 SERPINI2 SETX SFRP4 SFXN5 SGSM2 SH3D19 SHISA4 SHROOM3 SIK2 SLC1A4 SLC2A10 SLC30A1 SLC30A8 SLC35F2 SLC35F6 SLC43A2 SLC7A11 SLIT3 SMAD3 SMG6 SNRNP70 SNTA1 SNX18 SNX19 SNX21 SNX24 SNX25 SOCS3 SPAG16 SPATA6 STEAP2 STK39 STON1 STON2 STPG1 STRADB STXBP3 SUCLG2 SYDE2 TACC1 TCF7L2 THEM4 TIMP2 TLE1 TLE4 TMBIM6 TMEM165 TMEM232 TMEM47 TMEM65 TNFRSF10B TNFRSF19 TNS3 TOB1 TOX2 TP53I13 TPRG1 TPST2 TRAM1 TRANK1 TSPAN6 TUBE1 TXNRD3 TYK2 UACA UBE2E1 UBE2E2 UBTD1 UFL1 UROS USP54 UVRAG VCAN VCL VRK2 WDR49 WLS WNT5A WSCD2 WWTR1 YAP1 ZDHHC14 ZFAND4 ZFTRAF1 ZIC2 ZIC5 ZNF503 ZNF846

Column: media-2.xlsx-Table_S2_-_Peaks-Unnamed_64
Caption: as well as an expanded set of 40 paired cell-signaling antibodies (Fig 2A and **Table S1**)
Genes (450): A2M A2ML1 ACAP2 ACSBG1 ACSL3 ACSM4 ACTG2 ACTN2 ACTR3B ADAM9 ADAMTSL2 ADD3 ADGRG6 ADGRV1 ADHFE1 ADIPOR2 AFAP1L2 AGAP9 AGBL1 AGT AIF1L ALDH3A2 ANAPC4 ANGPT1 ANK2 ANKFN1 ANO9 APC APOL5 APOL6 AQP4 ARFGAP1 ARHGAP1 ARHGAP20 ARHGAP26 ARHGAP27 ARHGEF10L ARHGEF7 ARID3A ARNT2 ATG7 ATR B2M BBOX1 BCAN BCKDHA BDKRB2 BHLHE40 BICC1 BIRC7 BMP2K BMP6 BMPR1B BOLA1 BORCS7 BPI C11orf96 C15orf61 C1QL2 C1orf54 C1orf94 C2orf72 C6 C7 C9orf152 CA8 CAMK2G CAPZB CARS2 CASP7 CCDC9 CCL26 CCND2 CD180 CD68 CDC14B CDCP1 CDH1 CDK5RAP1 CELA2B CELSR2 CH25H CHMP1A CHST10 CHST2 CHSY1 CILP CITED1 CLCC1 CLIC4 CMTM3 CNGA3 CNIH3 CNN3 COL13A1 COL15A1 COL3A1 COL4A1 COL4A2 COL5A2 COL6A1 COL6A2 COL6A3 COQ10B CRH CSF3 CSGALNACT1 CXCL12 CYP2B6 CYP2D6 CYP2J2 DAAM2 DCLK1 DCTN4 DERA DGCR6L DLEU7 DLX4 DMTF1 DOCK6 DST DTNA DUSP11 EBF1 ECM1 EDEM3 EDNRA EEPD1 EFTUD2 EGR1 EHBP1L1 EMCN ENDOD1 ENTPD1 EPB41L3 ERBIN ERCC2 ERGIC1 ETS1 EVA1B EYA2 F3 FADS2 FAM114A1 FAM181B FAM3C FAM81A FAP FASTK FBXL7 FERMT2 FGF21 FGFR3 FGFRL1 FHL1 FKBP1A FLI1 FLVCR2 FNIP1 FOXD1 FOXK1 FOXQ1 FRMD6 FTL FUT4 GALNT16 GAMT GARNL3 GBE1 GFAP GIN1 GJD3 GLI3 GLIS3 GLT8D2 GNAO1 GNB4 GOLGA8R GPR137B GPRC5B GPX3 GSPT1 GYS1 H2BC21 HABP4 HBG2 HCST HENMT1 HEPACAM HEPN1 HRH1 HS6ST2 HSD17B1 HTRA1 HTRA3 IAH1 IGFBP4 IGFN1 IKZF2 IL23R IL33 IL6ST IRF4 ITGA11 ITGB4 ITGB5 ITPRIPL2 JAM3 KANK2 KCNE4 KCNK10 KHNYN KIAA1755 KLF6 KLHL5 KRT25 L3MBTL4 LAMA4 LAMC1 LAMC3 LARS1 LDLR LGALS1 LONRF1 LOXL2 LPAR1 LRIG1 LRP12 LRP4 LRRC32 LRRC37A LRRCC1 LRRK1 LSS MADCAM1 MAML2 MAP7D3 MCL1 MEDAG METRN MFHAS1 MGLL MLC1 MLPH MMD2 MMP19 MNMIP1 MOCS1 MR1 MRC2 MT1E MT1F MT1X MT3 MTMR2 MUSK MVD MXD4 NAGLU NANOG NCAN NEK6 NFKB2 NLN NMT2 NPAS2 NPHP3 NPL NPW NQO2 NR5A1 NTM NTRK2 OLFML2A OR1A1 OR52A1 OTOF P2RY1 PABPC1L PAG1 PAM PAMR1 PAQR6 PDE3A PDE8A PDGFRL PDIA5 PELI2 PFKFB3 PGLS PHC1 PHYH PIAS2 PIK3R6 PIR PIRT PKDCC PLAU PLEKHG1 PLEKHM2 PLEKHO2 PMEPA1 PMP2 POLR1E POMT1 POSTN POU4F3 PPWD1 PRKAG2 PRKCE PRP4K PRRX1 PSME2 PSRC1 PTCH1 PTGER4 PTGIS PTN PTPRE PVRIG QKI RAB20 RAB2A RAB6A RAD21L1 RAMP1 RAPSN RASA3 RASSF10 RAVER1 RAX2 RBFOX2 RELB RFPL4B RFTN2 RGS6 RHD RHEB RHOC RHOJ RHOQ RNASEH2B RNF25 RWDD3 RXFP1 S1PR3 S1PR5 SALL1 SAR1A SBNO2 SDCCAG8 SEMA5B SEPHS1 SERPIND1 SERTAD4 SETD7 SH3BP2 SH3PXD2B SIGIRR SIRPB2 SLC14A1 SLC14A2 SLC18A1 SLC1A3 SLC25A18 SLC25A43 SLC2A8 SLC37A1 SLC40A1 SLC44A3 SLC4A3 SLC4A4 SLC51B SLC6A1 SLC7A10 SLC9A9 SLCO1C1 SLF1 SMCHD1 SNAI2 SNCAIP SNX9 SORBS1 SORL1 SOX21 SPACA3 SPECC1 SPTSSB SREBF2 SREK1 STAT3 SYT7 TAF13 TAF6 TAF8 TECTB TELO2 TFB1M TGFBI TGM2 THBS1 TIMP3 TJP1 TLR1 TMEM120A TMEM200C TMEM204 TMEM217 TMEM237 TMX3 TNC TNFAIP2 TNFRSF1B TNFRSF6B TNS1 TNS4 TOX TRAPPC2L TRERF1 TRIM22 TRIM34 TRIM47 TRIO TRPC1 TSC22D3 TTC34 TTPA TULP2 TWF2 TWIST2 TXNDC5 TXNRD1 UBASH3B UBE2D4 UBE2F VGLL4 VPS9D1 VWA3B VWCE WNT16 WNT6 WSB1 WWTR1 YES1 ZBTB46 ZBTB7C ZHX3 ZNF180 ZNF32 ZNF485

Column: media-2.xlsx-Table_S2_-_Peaks-Unnamed_70
Caption: as well as an expanded set of 40 paired cell-signaling antibodies (Fig 2A and **Table S1**)
Genes (242): ABCA7 ABHD14A ABTB3 ACAP1 ADAT3 ADSL AGBL3 AK7 ALKBH6 ANGPT2 ANKMY1 ARHGAP33 ARHGAP45 ARL2BP AS3MT ASB7 ASPSCR1 ATCAY ATP2B2 ATPAF1 BAD BCAS4 BCL11B BMP7 BMS1 BRD3 BTD C10orf105 C10orf88 CA14 CAPN10 CARM1 CASZ1 CBFA2T3 CCDC157 CCND1 CEP95 CFAP65 CFAP99 CHCHD1 CHML CIAPIN1 CIBAR2 CISD1 CLEC19A CLUL1 CNNM2 CPAMD8 CRHR1 CSNK1G2 CTSD CYBA CYRIB DCUN1D2 DDHD2 DHRS1 DISC1 DOK7 DPYSL5 DRAM2 DUSP12 DUSP28 DUSP4 E2F1 ECSIT EEF1B2 EIF3D ELF3 EMC9 EMG1 EML1 EML5 EP300 EPAS1 EPOR EPS8L2 ERLN ESRRA F2RL3 FAM117A FAN1 FEN1 FERMT3 FIBCD1 FOXJ1 GABPA GALR2 GGH GLOD4 GNG2 GNG4 GPR157 GRB2 GSTM4 GTF3C4 HDAC9 HERPUD2 HEXIM1 HOOK1 HORMAD2 HS6ST3 HSPH1 HUNK IL2RA IMMP1L INA INPP5K ISG20L2 ISYNA1 JDP2 JMJD1C KCNA5 KIAA0232 KIF20B KLHL29 KPNA1 LDB1 LIMK2 LIN7C LINGO1 LINS1 LKAAEAR1 LLGL2 LMNTD2 LMTK3 LPL LRCH4 LSM4 LTB4R2 LYPLA1 MACROH2A2 MAD1L1 MAMSTR MATCAP2 MCAT MCF2L MEGF6 MIB2 MMAA MROH1 MRPS21 MRPS9 MSH6 MTERF4 MTFR2 MTMR6 MYH10 MYO1D NEUROG1 NISCH NMRK2 NR1H3 NR2F6 NRN1 NSFL1C NUP58 NUTM2G OSBP2 OTUB1 OTUD3 PAPOLA PARD6B PBRM1 PDK2 PEX11A PFKP PIGP PILRA PIM3 PLK2 PLS1 PNISR POLR2D POLR2I POP7 PPP1R3B PRKCQ PRKCZ PRMT7 PRRC2B PTPN1 PUM2 PYCR2 RAB3D RASSF7 RBM47 RDH5 RERE RHBDF2 RNH1 ROBO3 RYR2 SCAI SERAC1 SLC19A1 SLC1A1 SLC25A51 SLC29A4 SLC2A4 SLC33A2 SLC46A1 SMARCA4 SMIM5 SMPD3 SNED1 SNX4 SPATA6L SPC24 SPIRE2 SRCIN1 SSBP4 ST6GALNAC2 STIP1 SYCP2 SYNGR3 TCP11L2 TM9SF1 TMEM108 TRAPPC9 TSACC TSPAN4 TSTD2 TUBA4A TXN2 UNC119 UPF3B VPS28 VWA1 WDR33 YBEY ZBTB4 ZBTB44 ZDHHC7 ZFR2 ZFYVE28 ZNF124 ZNF142 ZNF317 ZNF337 ZNF397 ZNF474 ZNF782

Column: media-2.xlsx-Table_S2_-_Peaks-Unnamed_76
Caption: as well as an expanded set of 40 paired cell-signaling antibodies (Fig 2A and **Table S1**)
Genes (262): AAGAB ABCA10 ABCA8 ABCA9 ACTR3 ADAM9 ADAMTS12 AHNAK AIFM2 AKT2 ALDH1A3 ALDH9A1 AMHR2 AP3D1 APLP2 ARHGAP28 ARHGEF3 ARL8B ATP11A ATP6V0D1 AXIN2 B3GNT9 BCAR1 BCAT2 BHLHE40 BLOC1S3 C16orf90 C1QTNF6 C5AR1 C7orf57 CABLES1 CACHD1 CACNA2D2 CAPN3 CAPZB CCND1 CCNL2 CDC42EP1 CEBPZOS CERCAM CERS2 CHEK2 CHST5 CHSY1 CLIC6 CLMB CMTR2 COL18A1 COL26A1 COQ4 CPEB2 CRISPLD2 CSRNP1 CTDSP1 CUL4A CUTA CUX1 CX3CR1 CYP27A1 CYS1 CYTH3 DAPL1 DCN DGKQ DHX32 DIO3 DIRAS3 DMWD DPCD DUSP1 ECEL1 EDEM2 EFCAB6 EFHD1 EGFL6 EHD2 EHD4 EMID1 EML3 EML4 EMP3 EPAS1 ERCC2 ERGIC3 ERMN FAM20A FAM234A FAM89A FBXW4 FCRL4 FGFR1 FKBP8 FOSB FTL GALM GALNT10 GANAB GAS7 GDF15 GNG12 GOLGA2 GSG1L2 HEMK1 HES1 HESX1 HEXIM2 HLA-DPB1 HSD17B1 HSD17B14 HYDIN ID3 IFI30 IFRD2 IFT22 IGFBP6 IL17RD IL32 INAFM1 IQCH ISYNA1 ITPR1 JUND KANK1 KAT2A KDELR1 KDELR2 KLHL36 KRT18 KRT8 LAMC1 LAMC2 LEF1 LGALS1 LGMN LIF LITAF LMX1A LRRC52 LYNX1 MAEA MCFD2 MIB2 MID1 MMP25 MPG MRPS6 MYADM MYOZ1 NAA60 NAGLU NFATC2 NFYC NME4 NPAS1 NPAS2 NTN5 NUCB1 NXN ODF2 PALD1 PARD6B PCBD1 PCBP2 PDP2 PEBP4 PGAP6 PHF1 PIGQ PITPNA PLEKHA2 PLEKHA4 PLEKHH3 POFUT2 POFUT4 POLL PPARA PRELP PRKAR1A PRKCZ PRX RASSF9 RAVER2 RCVRN RD3 RELB RGCC RGL2 RGS11 RGS9 RHBDF1 RHOQ RIBC2 RILP RIN3 ROR2 RPA1 RXRG SAMHD1 SEC14L6 SERPINF1 SERTAD1 SESN3 SH3BP1 SIX5 SLC25A37 SLC30A1 SLC35E4 SLC35F5 SLC39A7 SLC45A3 SLC5A3 SMAD3 SMAD6 SNX19 SOCS1 SRSF8 SSBP4 SSH1 STAT5A STC2 SUMO3 SWI5 SYDE1 SYNGAP1 TACC1 TANC1 TCEA3 TCEANC TCN2 TEAD4 TGFBR3 TIMM13 TM2D2 TMBIM1 TMEM129 TMSB4X TNS2 TNS3 TPPP3 TRADD TRAF5 TRIM56 TRIOBP TSPAN9 TTC21A TTC7A TULP2 TXNDC11 VASP VCL VWA1 VWA8 WIPI1 WLS ZBTB9 ZFHX3 ZFP36L2 ZFP41 ZNF106 ZNF19 ZNHIT1 ZNRF3
